Source: Rummagene, which extracts columns of genes from supplementary tables. Genes are given as human symbols even where the study used another organism, and not in the table's order.

Genes (49): ADORA2A, CD244, CD27, CD276, CD28, CD40, CD48, CD70, CD86, CD96, CSF1R, CTLA4, CXCL12, CXCR4, ENTPD1, HAVCR2, HHLA2, ICOSLG, IL10, IL10RB, IL2RA, IL6, KDR, KLRK1, LAG3, LTA, PDCD1LG2, STING1, TBXT, TGFB1, TGFBR1, TIGIT, TMIGD2, TNFRSF13B, TNFRSF13C, TNFRSF18, TNFRSF25, TNFRSF4, TNFRSF8, TNFRSF9, TNFSF13, TNFSF13B, TNFSF14, TNFSF15, TNFSF18, TNFSF4, TNFSF9, VSIR, VTCN1
Column: Table_1.xlsx-Table_S1-Table_S1_The_Cox_regression_results

Paper: PMC10859539
